Paper: PMC10893604
Source: Rummagene, which extracts columns of genes from supplementary tables. Genes are given as human symbols even where the study used another organism, and not in the table's order.

Column: 13223_2024_Article_881.nxml-Table_2-Gene
Genes (9): MT-ATP6, MT-ATP8, MT-CO1, MT-CYB, MT-ND2, MT-ND3, MT-ND4L, MT-ND5, MT-ND6
